Paper: PMC8261504 (part 141 of 183)
Source: Rummagene, which extracts columns of genes from supplementary tables. Genes are given as human symbols even where the study used another organism, and not in the table's order.

Column: ADVS-8-2101458-s006.xlsx-S_Table_8_1_TCGA-Unnamed_205
Caption: Supporting Table 8.1  Click here for additional data file
Genes (557): ABAT, ABCC6, ABCG1, ABHD16B, ACADVL, ACTC1, ACTL7B, ADA, ADAM33, ADCY8, ADD3, ADGRA2, ADGRB2, ADK, AEBP1, AGPS, AIF1, ALDH1A1, ALDH1L2, ALDH2, ALOX5AP, AMPD3, ANKRD22, ANKRD46, ANXA3, AP3B2, ARL16, ARL6IP5, ARPC2, ARPC5L, ARRDC3, ASPHD2, ATAD3A, ATOH7, ATOX1, ATP12A, ATP2A2, ATP2A3, ATP2B4, ATP5MC3, ATP6V1D, ATXN10, B4GALNT4, BASP1, BAZ2B, BCL7A, BIRC2, BLVRB, BMP2, BPIFA1, BTBD6, C1D, C1RL, C2orf42, C2orf68, C8orf33, CACNA1C, CADM1, CALHM2, CALM2, CAMK1G, CARD10, CASP2, CASS4, CAT, CBX1, CCDC18, CCN5, CCNA1, CCNB1, CCND2, CCNE1, CCNH, CCR6, CCT3, CD52, CD53, CD63, CD69, CD79B, CD8B, CDC20, CDC6, CDKL1, CDKN1C, CENPK, CEP78, CFLAR, CHCHD2, CHD1, CHEK1, CISD1, CITED2, CLCN7, CLDN4, CNN1, COL17A1, COL4A6, COMTD1, COPS5, COTL1, COX7C, CP, CPA5, CPSF4, CRLF1, CTCF, CTHRC1, CTLA4, CTNND1, CXCL10, CXCR1, CXXC5, CYBB, CYP2A6, CYP2D6, CYP3A4, CYP51A1, DACT1, DALRD3, DCAF7, DCLK2, DDIT4, DDX11, DIAPH3, DICER1, DKC1, DKK1, DLGAP5, DLK1, DNAJA1, DNTTIP1, DOC2B, DPCD, DPEP2, DRG1, DSCC1, DTX3L, DYNLL2, EDA, EFEMP1, EIF2B1, EIF3H, EIF3K, EIF4EBP3, EIF6, ELMO1, EMCN, ENKUR, EPS8, ERBB2, ETFB, ETV5, EXOC6B, FADS1, FAIM, FAM217B, FANCI, FAS, FBLL1, FBXO25, FBXO5, FCGRT, FCMR, FMO5, FN1, FOXE3, FOXN3, FREM2, FUOM, FZD7, G0S2, GABBR2, GABPA, GAD1, GAS7, GEMIN6, GFPT1, GHDC, GMCL1, GMIP, GMPR, GPC3, GPD1, GPR55, GPR65, GPRC5C, GRAMD4, GREB1, GRIA3, GRWD1, GSDME, GTPBP2, H1-10, H2BC21, HADHA, HAGH, HASPIN, HERC5, HERPUD1, HINT3, HIPK2, HMMR, HNRNPA1, HOXA9, HPGD, HSD17B12, HSPA13, HSPB3, HUWE1, IAPP, IFFO2, IFI27, IFNA7, IFNAR2, IGFBP3, IL19, IMPA2, ITGAM, ITGB1BP2, ITGB2, ITGB4, ITPR2, JAM2, JUN, KCNQ1, KCNQ5, KIF4A, KIR2DL2, KIRREL3, KLF8, KLHL21, KLHL27, KLHL9, KLRC4, KMO, KRT13, KRT18, KRT23, KRT7, KY, LAMP1, LARGE1, LGALS2, LMBRD2, LPAR4, LPCAT4, LRCH3, LRRC71, LRRFIP2, LRRK2, LSS, LTBP2, LTBP3, LY6D, LY6E, LYPD3, MAF, MAMDC2, MAP4K2, MAPK12, MAPKAPK3, MARCKS, MAST4, MDH1, ME1, MED13, MED14, MEN1, MEST, METTL9, MFAP2, MFGE8, MGLL, MID1, MINDY1, MITF, MLEC, MMEL1, MMP2, MORC4, MPHOSPH9, MRAP2, MRGPRG, MRI1, MRPS16, MRPS2, MTA1, MTFP1, MTX1, MTX2, MUC4, MX1, MYC, MYH10, MYO10, MYO1F, N4BP2L2, NABP1, NCAM2, NCAPH2, NCF4, NDUFA7, NDUFA9, NEFM, NEMF, NFE2L1, NFIL3, NFKBIZ, NHP2, NIN, NIP7, NLRP6, NMNAT3, NOLC1, NPAT, NPM3, NRAS, NTN4, NUMA1, NUP85, NUP88, NUPR1, NXPH2, ODF2, OR2C3, OR4S2, OR51I2, OR51V1, OR8K3, OXSR1, P3H1, PABPC4, PADI1, PATZ1, PAX6, PCDHGA11, PCLAF, PCNX3, PDCD5, PDE3B, PDXDC1, PEBP1, PF4, PGF, PGK1, PGM1, PGRMC1, PHKA1, PHYHIP, PIAS3, PIGF, PIK3CA, PIK3R2, PILRA, PIN1, PINX1, PKM, PKMYT1, PLA2G6, PLAC1, PLEKHF2, PLIN3, PLK1, PLTP, PLXNA2, PMPCA, POLN, POU2AF1, PPP2R3A, PRELP, PRIM1, PRKACG, PRKD1, PRR11, PRSS22, PRSS23, PRTN3, PSMD12, PSMD6, PSMD8, PTBP3, PTGDS, PTGES3, PTPN1, PTPRE, PUM3, PVALB, PXK, PYROXD2, QSOX1, RAB2A, RAB4B, RABGAP1, RABGAP1L, RALGDS, RALY, RAPGEF5, RARA, RB1CC1, RBM47, RBX1, RCOR1, RECQL, RECQL4, REEP1, RGS4, RIDA, RIMBP3, RIPOR3, RNASE2, RNASEH2B, RNF11, RNF166, RNF44, RNF5, RNMT, RPS2, RPS20, RPS6KA3, RSRC1, RTKN2, RXFP2, RXRB, S100A11, S100A6, SAA4, SAT1, SCD, SEMA3B, SEMA3C, SEMA4D, SEPHS1, SERBP1, SERP1, SERPINA3, SERPINE2, SESN3, SF1, SFRP1, SFXN2, SHANK2, SHBG, SHH, SIGLEC5, SKP1, SLC16A10, SLC16A3, SLC17A5, SLC22A5, SLC25A16, SLC25A24, SLC2A3, SLC2A5, SLC39A8, SLC52A3, SLC6A1, SLC6A12, SLCO4A1, SLIT1, SLITRK6, SMAD6, SMC2, SMU1, SOCS3, SORL1, SOS1, SOX17, SPIB, SPIN4, SPTY2D1, SQSTM1, SRC, SRM, SRSF9, SSRP1, STAG1, STAT5B, STEAP1, STK17B, STON1, STX1A, STYXL1, SUGT1, SULT2B1, SYN3, SYT1, TAB2, TAF6, TAF9, TAGLN3, TARS1, TASOR2, TCEAL3, TCF7, TCF7L2, TCIM, TESPA1, TEX9, TFAP2C, TFDP1, THBS3, THPO, THRSP, TJP1, TLR2, TM2D1, TM6SF1, TMEM125, TMEM183A, TMEM33, TMPO, TNFAIP8, TNFRSF9, TOMM22, TOMM34, TOP3A, TOP3B, TOX, TPTE2, TRAP1, TRIM37, TTK, TUBA1C, TUBA8, TUBGCP4, UBA3, UBE2E1, UFL1, URGCP, VARS1, VASH1, VEGFC, VPS37C, WBP4, WDR45, WDR6, WDR91, WFDC3, WNK4, WTAP, XPC, XPO1, YARS1, YBX3, YIPF6, ZBTB48, ZDHHC11, ZDHHC23, ZDHHC9, ZMIZ1, ZNF160, ZNF185, ZNF302, ZNF367, ZNF556, ZNF703

Column: ADVS-8-2101458-s006.xlsx-S_Table_8_1_TCGA-Unnamed_206
Caption: Supporting Table 8.1  Click here for additional data file
Genes (551): ACADM, ACAT2, ACTN1, ACTR2, ACVR1B, ACY1, ACYP1, ADAM7, ADGRE2, ADRB3, AIPL1, AKAP8L, AKR1A1, ALDH4A1, ALDOC, APBB2, ARAP2, ARF1, ARHGAP6, ARHGAP9, ARHGDIB, ARID5B, ARL4D, ARMCX2, ASB12, ASB8, ATP1A4, ATP5MK, ATP5PD, ATP6AP2, ATP6V1F, ATXN1, B2M, B3GALNT1, B4GALT4, BBS2, BBS7, BCAS4, BCS1L, BIN1, BLTP1, BMP4, BOK, C10orf71, C1GALT1C1, CA2, CAD, CALM3, CAMK2B, CAMSAP3, CAP1, CATSPERB, CCDC186, CCDC34, CCK, CCL28, CCL5, CCN6, CCNK, CCNT1, CCR4, CD200, CD40LG, CD93, CDC50A, CDC6, CDC7, CDH10, CDKL2, CDKN1C, CDO1, CEACAM8, CENPM, CEP120, CFD, CFL2, CFLAR, CHAC2, CHCHD1, CHMP1B, CHRM5, CITED1, CITED2, CKS1B, CLDN18, CLEC11A, CLEC5A, CLK1, CLMB, CMTM1, CMTR2, CNP, COBL, COL21A1, COPZ2, CORO1C, CP, CREB3L2, CRIM1, CRK, CST7, CTDSP1, CTSC, CTSE, CTSH, CTSS, CX3CL1, CXCR2, CYTH1, DBP, DCLRE1B, DDA1, DDI2, DDIT4, DDX18, DENND4C, DENND5A, DENND6A, DEPTOR, DGCR2, DLGAP4, DMPK, DNAH7, DNAJB9, DNAJC3, DONSON, DPP3, DST, DTYMK, E2F6, EDN1, EDNRA, EFNB1, ELAC2, ELOVL6, EMILIN1, ENAH, EP400, EPHA5, EPN3, ERCC2, ERCC4, EREG, ESYT2, ETFB, ETHE1, FBXO2, FCN1, FEZ2, FGF16, FGF19, FGF20, FKBPL, FLI1, FLNB, FLVCR1, FOXO1, FOXP4, FXYD6, FZD2, GABRA2, GABRA4, GADD45A, GALNTL6, GATA1, GATA3, GATM, GBP2, GCNT2, GEMIN6, GFM2, GJA1, GJB2, GLA, GLDC, GLIPR2, GLRX2, GLS, GMNN, GNAI1, GNAS, GNL2, GPC4, GPNMB, GPRC5B, GSK3B, GSTA4, GSTM1, H1-10, H2AC12, H2AC16, H2AC6, H2AX, H3-3B, HDAC10, HEMK2, HINT3, HIP1R, HIPK2, HIPK3, HK1, HLA-DMA, HLA-DQB1, HM13, HMGA2, HNRNPK, HOMER1, HOXD13, HPRT1, HS3ST1, HSD11B2, HSPA4, HSPA6, HSPH1, HYPK, ID2, IER3, IGDCC4, IGF1, IKBKB, IL13RA1, IL1A, ILDR1, ILDR2, INF2, INPP4B, IPO4, IRX3, ITCH, ITGA1, ITGA7, ITGAV, ITGB5, ITGB7, ITIH3, ITPR1, JHY, KCNA3, KCNJ15, KCNJ2, KCNK13, KGD4, KIFAP3, LAMA5, LCP2, LDLR, LHPP, LIG3, LIMK2, LLGL1, LMAN1, LPAR1, LPAR6, LPCAT1, LTBP4, M6PR, MAD2L2, MAFB, MAG, MAGEA3, MALT1, MAPK8, MAPKAP1, MARCKSL1, MAT2A, MATCAP2, MATK, MCM4, MDFIC, MELK, MFSD12, MGP, MINDY1, MIS18BP1, MKNK2, MOXD1, MROH7, MRPS33, MT1A, MT1E, MT2A, MT4, MTDH, MTF2, MTHFD1, MTRR, MYD88, NABP1, NCOA7, NCR3LG1, NDRG2, NEUROD4, NFE2L2, NFKBID, NIPSNAP2, NKX2-3, NOD2, NPTX2, NRCAM, NREP, NSG1, NSMCE1, NT5E, NUAK1, NUP160, NUP205, NUP210, NUP214, NUTF2, OGG1, OR1S2, OR2T29, OR4C6, OR52D1, OR8J1, OTOP3, OXA1L, PALLD, PAXIP1, PCDHB1, PCSK5, PCYT1B, PDCL, PDE2A, PDE8A, PDGFRB, PDLIM3, PDS5B, PEA15, PEG3, PER3, PEX11G, PFKL, PHF20, PHYHIPL, PIGX, PIK3AP1, PIK3C2A, PIK3R3, PITPNC1, PLAAT3, PLAC1, PLAUR, PLD3, PLEK, PLEKHB1, PLIN2, PLK3, PLPP1, PLPP2, PLSCR1, PNPLA2, POLD3, POLDIP3, POLE2, POLQ, PON3, POP4, PPP1CB, PPP1R3B, PRAMEF8, PRB1, PRICKLE1, PRKACA, PRKACB, PRMT6, PRODH, PRR15, PRSS23, PRTG, PSMD9, PSME3, PSMG1, PTCD2, PTPA, PTPN2, PTPRO, PTS, PYGM, RAB27A, RAB27B, RAB2A, RAB34, RAD51, RANBP1, RAP1GAP, RAPGEF3, RBM4, RBM6, RBMY1A1, RFC5, RGS12, RGS3, RHOT2, RHOV, RIOK2, RNMT, RPL36, RPP30, RPRD2, RPS21, RPS3, RPS5, RRAGC, RTCB, RUNDC3B, RXRG, S100A11, S100A9, S1PR2, S1PR5, SAMD12, SARM1, SARNP, SAT1, SCAMP1, SCD, SCN2A, SCNN1G, SDC4, SEC61G, SEC62, SEMA4B, SERINC5, SERPINA4, SERPINE1, SERTAD2, SETD1B, SFPQ, SFXN1, SGMS1, SGPL1, SH3BGRL2, SH3BP1, SH3KBP1, SIX3, SLAMF6, SLC16A1, SLC16A2, SLC16A6, SLC25A14, SLC2A11, SLC30A1, SLC30A9, SLC39A6, SLC43A1, SLC6A1, SLC9A1, SLCO5A1, SLU7, SMC5, SMNDC1, SNN, SNRNP70, SOD2, SOS2, SOWAHA, SOX4, SOX7, SPAG5, SPDEF, SPX, SRGN, SRPK1, SRRT, SRSF10, SRSF6, SSR3, ST3GAL4, ST6GALNAC3, ST8SIA6, STAG2, STC2, STOM, STX2, SUCLG2, SULT2B1, SUMO3, SVEP1, SYCP2L, SYNE3, SYNGR3, SYT5, TACC1, TACSTD2, TANGO2, TBC1D13, TCF12, TCOF1, TEAD4, TENT4A, TERT, TFF3, TFPT, TGDS, TGFBR2, TGM1, TIMP2, TMED2, TMEFF1, TMEM100, TMEM123, TMEM160, TMEM171, TMEM47, TMPRSS15, TMT1A, TNFRSF21, TOR3A, TP73, TRAF1, TRIL, TRIM27, TRIM72, TSHZ1, TSPAN12, TSSC4, TUT7, UBE2E2, UBE2L6, UBE2M, UBE2O, UBE2V1, UGP2, UGT2A1, URI1, VAMP7, VASH1, VCAN, VEZT, VIM, VLDLR, VPS26B, WBP1L, XAF1, YAF2, YWHAE, ZBTB14, ZBTB43, ZBTB44, ZCCHC10, ZDHHC3, ZDHHC8, ZFAND2A, ZMYM5, ZNF136, ZNF253, ZNF503, ZNF704, ZNF76, ZNRD2

Column: ADVS-8-2101458-s006.xlsx-S_Table_8_1_TCGA-Unnamed_207
Caption: Supporting Table 8.1  Click here for additional data file
Genes (551): AAAS, ABCB9, ABHD4, ABHD6, ACSL3, ACTN4, ADAM8, ADGRG4, ADGRL2, AGPAT1, AKAP13, ALDH3B1, ALDH5A1, ALDH9A1, ALDOC, ALK, ANXA9, ARFGEF2, ARID5B, ARL4C, ARMCX1, ASCL1, ASIC5, ASPN, ATAD2B, ATF2, ATP1B1, ATP5ME, ATP6V0A1, ATP6V0C, AUTS2, AZIN1, BAK1, BBOX1, BBS9, BCL2L10, BCO2, BICC1, BNIP3, BTBD3, BUD23, C11orf58, CA13, CA14, CALM1, CALU, CAMK2N2, CARS1, CASD1, CAV2, CBLN1, CBS, CCDC186, CCDC198, CCDC86, CCNE2, CCNT2, CD1C, CDC20, CDC25B, CDC25C, CDC42SE2, CDCA7, CDH13, CDK1, CDK19, CDK20, CDKN1A, CENPE, CEP57, CEP72, CETN3, CFAP91, CHIC2, CHSY1, CKLF, CLDN9, CLIC1, CLIC4, CLTB, CLXN, CNN1, CNPPD1, COL3A1, COL6A2, COLGALT1, COX11, CPEB3, CRHR2, CRYAB, CRYM, CSTB, CTH, CXCL10, CXXC5, CYB561, CYB5A, CYBC1, CYP11B2, CYP1A2, CYP1B1, CYP24A1, CYTL1, DDX11, DDX46, DEPTOR, DERA, DGKA, DGKE, DHCR7, DHRS3, DLGAP5, DNAJC18, DNASE1L3, DNM1L, DPM2, DPY19L1, DPYSL4, DRAP1, DSG3, DTNB, E2F3, EFHD1, EFNA1, EHD1, EIF4E, ELF4, ELMO1, EMG1, EMX2, EN1, ENDOD1, ENO3, ENPP2, ENPP3, EPB41L4B, ETS1, F2, F2RL2, FAM135A, FAM13C, FAM89A, FANCF, FBXO11, FCER1A, FDPS, FDXR, FERMT2, FGF23, FIGN, FJX1, FKBP9, FLNB, FOS, FPGS, FRMD4A, FUBP1, FZR1, GADD45A, GALNT2, GATA3, GATAD2A, GDF10, GDI2, GET1, GFAP, GFUS, GGA2, GGTLC1, GIMAP4, GINS2, GLDC, GMPS, GNA11, GNAL, GNG8, GNL2, GPHN, GRB7, GRN, GSN, GSTA1, GSTM4, GTF2H2, HBA2, HBG1, HBP1, HELQ, HERC4, HHIP, HLA-DQA1, HMBS, HNRNPA1, HNRNPF, HNRNPUL1, HOMER3, HOOK1, HOXA5, HPN, HPS1, HSPA9, HTR1D, IFI6, IFIH1, IFIT2, IFNA8, IFT57, IFT80, IGFBP5, IL10RA, IL1B, IL2RA, IL36RN, ING4, IRX3, ISG20, ITGA4, ITGA6, ITGAX, ITGB2, ITGB4, ITGB7, JUN, KBTBD6, KCNJ1, KIF11, KIF15, KIF9, KLHL22, KRIT1, KRT18, KRT79, LAMC1, LAMP3, LAPTM5, LGALS12, LHFPL6, LHX5, LIPH, LKAAEAR1, LMTK1, LPAR1, LPXN, LRRC28, LRRC59, LRSAM1, LRTM1, LY6H, LYPD6B, MACC1, MACO1, MAGED2, MAPK6, MAPKBP1, MARF1, MATN2, MBD1, MBNL1, MEAK7, MELK, MEN1, MESP1, MFHAS1, MFSD2A, MGAT5, MICB, MICU1, MKI67, MKKS, MMP2, MMP7, MORC4, MR1, MRPL2, MRPL33, MRPL39, MRPL57, MRPS33, MSMO1, MSX2, MTFR2, MTHFD1L, MTX1, MVK, MX1, MYO1D, NAALADL1, NADK, NAV3, NCKAP1, NCKIPSD, NCR1, NDC80, NELL1, NFAT5, NFATC2IP, NFKBID, NFU1, NFX1, NID2, NMI, NOL4L, NOMO3, NOS1AP, NPR3, NQO2, NR1D1, NR3C1, NR4A2, NRIP1, NRTN, NSFL1C, NSG2, NUCKS1, NUP205, NUP50, OGFRL1, OR1S1, OR2T10, OR52H1, OR5D14, OR8U3, OXCT1, P3H2, PAK2, PANX2, PAPPA, PATL1, PATZ1, PBX2, PCDHGA4, PCDHGC3, PCMTD1, PCNP, PDCD4, PDE6A, PDGFB, PDGFD, PDLIM3, PEA15, PFKM, PGLS, PGM2L1, PGS1, PHYH, PIGC, PIK3CA, PIK3R1, PIK3R2, PITPNC1, PLEKHH1, PLG, PMCH, PNMT, PNPT1, POGLUT1, POLR1F, POP7, POT1, PPP1R13L, PPP1R14A, PPP1R14B, PPP2R3C, PPP2R5B, PPP3CB, PRMT1, PSG4, PSIP1, PSMA3, PSMB6, PSMC5, PSMD10, PSMD11, PSME3, PSTPIP2, PTGFRN, PTPN6, PTPRE, PUS1, PYGB, QPRT, RAB14, RAB37, RAB3GAP2, RAB44, RAB5C, RAC1, RACGAP1, RAD54L, RAPGEF5, RASGRP3, RASSF1, RAVER2, RBPMS2, RDH11, RDX, REEP4, RETREG1, RFLNB, RFTN1, RHBDF1, RHBG, RIMBP3B, RMI2, RNASE6, RNF6, RNGTT, RPL28, RPS23, RPS3A, RTCA, RTN4, RUNX1T1, RUNX2, RWDD1, S100A1, S100A10, S1PR1, SCOC, SDF2L1, SEC24D, SEPHS1, SERPINA1, SERPINA5, SFRP2, SGPL1, SH2B2, SH3BP1, SH3GL1, SH3RF1, SHISA2, SHPK, SIRPA, SIRT1, SKA2, SKP2, SLA, SLC12A1, SLC12A2, SLC15A2, SLC16A2, SLC16A3, SLC19A2, SLC25A1, SLC27A1, SLC33A1, SLC39A14, SLC41A1, SLC44A4, SLC6A8, SLCO2A1, SMAD7, SMC6, SMIM24, SMO, SMURF2, SNU13, SOCS5, SPRR1A, SPSB3, SPTA1, SQSTM1, SSR1, ST3GAL5, ST7, STARD7, STAT1, TAC1, TAF5, TAOK1, TARBP1, TBC1D5, TBCD, TCHHL1, TCL1A, TCP1, TESC, TESK1, TFB1M, TGIF1, THAP11, THAP3, TIMP3, TINCR, TJP3, TLE3, TMEM144, TMEM14C, TMEM204, TMEM37, TMEM45B, TMEM50B, TMPRSS2, TMPRSS4, TOP2B, TP53, TPD52, TPR, TPX2, TRAPPC12, TRIB1, TRIM22, TRIM47, TSLIG3A, TSR3, TTC7A, TUBA4A, TUBB6, TXNRD1, UBALD1, UBAP2, UBAP2L, UBC, UBE2C, UBE2D1, UBE2G1, UBE3B, UBE4A, UBXN8, UGDH, UPP1, USP1, UTP20, VANGL1, VCAM1, VDR, VIM, VNN2, WFS1, WNT2B, XRCC4, ZBED3, ZDHHC13, ZFP69B, ZFYVE16, ZMYM1, ZNF117, ZNF132, ZNF160, ZNF165, ZNF202, ZNF217, ZNF286A, ZNF449, ZNF451, ZNF519, ZNF614, ZNF652, ZNF689, ZP1, ZZZ3

Column: ADVS-8-2101458-s006.xlsx-S_Table_8_1_TCGA-Unnamed_208
Caption: Supporting Table 8.1  Click here for additional data file
Genes (550): ACBD3, ACP3, ACTN1, ADAM9, ADAMTS14, ADCYAP1R1, AFF1, AHNAK, AIM2, AK2, AKAP7, ALDH1L1, ALDH4A1, ALDH5A1, ALG1, ALKAL1, ALPL, AMD1, AMELX, ANKRA2, APOC1, APOL2, ARF3, ARHGEF40, ARHGEF9, ARID1B, ARID4A, ARL1, ARL5B, ARMCX2, ASAH1, ASCL2, ATF7, ATIC, ATP1B2, ATP6V0B, ATP6V0D1, ATP9B, AURKA, B3GNT3, BATF2, BAZ2B, BCAR1, BCAS2, BHLHE40, BID, BIRC3, BMPR1B, BRCA2, BTK, C3orf52, CACUL1, CALM2, CALR, CALU, CASTOR1, CCDC86, CCL2, CCL20, CCR5, CCT7, CD276, CD38, CD5, CD68, CD8B, CD9, CD93, CD99, CDC45, CDK5RAP2, CDKAL1, CDKN2D, CDT1, CEACAM6, CEBPG, CELF2, CEP350, CES1, CFHR3, CFL2, CH25H, CHFR, CHTF18, CKS2, CLEC2B, CLN8, CMSS1, CNIH1, CNPY3, COG6, COIL, COL10A1, COXFA4, CPT1B, CREBBP, CRIP1, CRISP2, CRKL, CRYBA1, CRYBA4, CSNK2A2, CSPG4, CSTB, CTDP1, CTNNA1, CTNNBIP1, CTSC, CXCR4, CXorf38, CYB561, CYB5D2, CYP11A1, CYP1A1, CYP1B1, CYP7B1, CYSTM1, DAB2, DAD1, DAPK2, DBP, DDT, DDX60, DENND11, DEPDC5, DGKD, DIO1, DKC1, DLGAP4, DMRTA1, DNAAF1, DNAJA3, DNALI1, DNM2, DPY19L4, DRAP1, DSCC1, DSG2, DUSP6, EFHD1, EGR2, EHD4, EIF1AX, ELAPOR2, ELOVL1, ELOVL5, ENPEP, EREG, ESPN, EXOSC10, EZH2, EZR, FABP4, FAM167B, FANCF, FARS2, FBN2, FGF18, FKBP14, FMOD, FNTA, FNTB, FOSB, FOXJ1, FTL, FXYD5, G6PC1, GABARAPL1, GABBR2, GAD1, GAL3ST1, GASK1B, GCA, GINS2, GJB1, GLUL, GNG2, GNL2, GOLPH3, GPHN, GPR137B, GPX1, GRWD1, GSTP1, H2BC12L, HARS2, HAS2, HAT1, HDGF, HEY1, HHIPL1, HJURP, HK1, HMCES, HMGA2, HMOX1, HNRNPC, HNRNPLL, HOPX, HOXA1, HPSE, HSD11B1, HSD17B1, HSPB1, HSPBP1, HTR7, ICOSLG, ID2, ID3, IDH3A, IFI16, IFI35, IGF2BP2, IGF2R, IGHMBP2, IKBIP, IL1R1, IL21R, IL22RA2, IL27RA, IL38, INHBE, INPPL1, INSIG1, INSL3, INTS2, IQCE, IQGAP1, IRGM, IRGQ, ISOC1, ITGA6, ITGB1, ITGB2, ITK, IVNS1ABP, JAG2, JMJD6, KAT2B, KAT5, KATNB1, KCNA3, KCNF1, KDELR3, KDM5D, KHK, KIF14, KLF11, KLF7, KLHDC8B, KNL1, KPNA1, KPNA6, KRCC1, KRT10, KRT6B, KYAT1, LGALS3BP, LGALS8, LHFPL6, LIMCH1, LIMK1, LITAF, LMLN, LNPEP, LONRF3, LRAT, LRCH4, MAN1C1, MAP1B, MAPK6, MBNL1, MBTD1, MED13L, MED17, MEST, METTL9, MFAP4, MFGE8, MIS18BP1, MKKS, MKNK2, MLLT3, MPHOSPH10, MRPS27, MRRF, MT1B, MT4, MTCH1, MUC2, MUC4, MYBL2, MYH11, MYH4, MYO15B, NAA35, NAPA, NAPB, NAV2, NAV3, NDUFAB1, NDUFS5, NECAB2, NEURL1B, NINL, NIPBL, NMT2, NOXO1, NPLOC4, NR1I2, NRN1, NRN1L, NTN3, NTRK2, NUB1, NUP133, OAS2, ODC1, OGFOD2, OR52N4, OR5L1, OR5M3, OR5T3, OR9Q1, OVOL2, P2RY1, PALD1, PAPOLA, PAPSS2, PBX3, PCDHGA3, PCGF5, PDK2, PDLIM3, PDLIM4, PDSS2, PEA15, PEX1, PEX19, PGBD1, PHC1, PHF2, PHF6, PIK3C3, PIK3CB, PKNOX2, PKP2, PLA1A, PLA2G4A, PLAGL1, PLGRKT, PLK2, PLOD3, PLXNC1, PNOC, POC1B, POLH, POLR3K, PPIL6, PPP1R12A, PPTC7, PPWD1, PQBP1, PRDM4, PRDM5, PREPL, PRIM2, PRKCB, PRKDC, PRKX, PRNP, PROS1, PRPS2, PSD, PSMB9, PSMD11, PSME4, PTBP1, PTGR1, PTPN2, PTPN22, PTPRF, PTPRK, QKI, RAB22A, RAB3B, RAF1, RAP1GDS1, RASEF, RASGRP3, RASSF4, RBBP6, RBSN, RECK, RFX7, RGL1, RGS12, RGS8, RNASE1, RPL27, RPS20, RPS24, RPS4X, RPS6KA3, RRM1, RRP1, RTTN, S100A12, S100A5, S100P, S1PR5, SAMD9, SAMHD1, SAMSN1, SAP30, SAPCD1, SBSPON, SCHIP1, SCPEP1, SDHD, SEC11A, SELENBP1, SELENOP, SEMA4A, SEMA5A, SEMA6C, SENP1, SERPINA6, SERPINB1, SERTAD2, SGCE, SH2D5, SIM1, SINHCAF, SIX2, SKI, SLC11A1, SLC12A4, SLC16A9, SLC17A7, SLC1A2, SLC1A5, SLC22A15, SLC22A5, SLC24A3, SLC24A4, SLC25A24, SLC25A5, SLC27A5, SLC29A2, SLC29A3, SLC2A1, SLC2A5, SLC35A2, SLC43A3, SLCO4C1, SLIT3, SMARCA1, SMIM29, SNAI2, SNX27, SNX3, SOCS2, SORD, SOS1, SOX6, SOX9, SP3, SPAG6, SPOP, SPSB4, SPTAN1, SRSF2, ST14, ST6GALNAC4, ST8SIA1, STARD10, STAT1, STX12, STYK1, SUDS3, SULF2, SULT1A1, SYTL5, TALDO1, TARBP1, TBC1D31, TCF4, TCIRG1, TEAD2, TEAD4, TEX19, TFG, TFRC, TGFBR2, THAP6, THRAP3, TIA1, TIAM1, TIMM8B, TIMP3, TJP3, TLE1, TLN2, TM7SF2, TMED4, TMEM101, TMEM140, TMEM205, TNFAIP3, TNFSF9, TOMM40, TOX, TP53, TRAF1, TRIM45, TSPAN8, TUBB6, TUBG1, TUFT1, TUSC3, TYROBP, UBA2, UBALD1, UBE2G2, UBE2Z, UNC119, UROS, VDAC2, VLDLR, VPS35, WASL, WDR45, WFDC2, WFS1, WNT8B, YWHAG, ZC3HAV1, ZEB1, ZMYM3, ZNF140, ZNF141, ZNF148, ZNF200, ZNF292, ZNF397, ZNF512, ZP2, ZP3, ZSCAN5A

Column: ADVS-8-2101458-s006.xlsx-S_Table_8_1_TCGA-Unnamed_209
Caption: Supporting Table 8.1  Click here for additional data file
Genes (537): ABCC4, ACAT1, ACOX1, ACSL1, ACSL6, ACYP2, ADAMDEC1, ADAMTS1, AFAP1L1, AFF2, AGRN, ALDOC, ALYREF, ANGPT1, ANGPTL5, ANKZF1, ANXA4, APBB2, APIP, APMAP, APOC1, AQP1, ARHGAP24, ARHGAP35, ATAD2, ATL2, ATMIN, ATP1B3, ATP2A3, ATP6AP1, ATRIP, B4GALT4, BACH1, BCL11A, BCL6, BIRC3, BOLA1, C20orf203, CALM3, CASP2, CBFB, CBLN4, CBR3, CCAR1, CCDC80, CCDC85B, CCL20, CCSER2, CD151, CD247, CD28, CD55, CDC20, CDH19, CDH23, CDK5RAP2, CDON, CDS2, CEACAM6, CEBPA, CEBPB, CELF4, CENPA, CEP135, CEP15, CEP170, CEP76, CETN3, CFAP90, CHD7, CHI3L2, CITED2, CKMT1A, CLDN7, CLDN9, CLEC3B, CLXN, CMTM2, CNTN1, CNTNAP2, COBL, COL11A1, COL13A1, COL1A2, COL4A1, COL4A6, COPB1, COTL1, COXFA4, CPA6, CPEB4, CPQ, CRLF3, CTNNB1, CTSZ, CTTN, CUL5, CX3CR1, CXCL10, CXCL6, DAPK2, DBF4, DCAF8, DCLRE1B, DEPTOR, DKK1, DNAJA4, DNAJB5, DNAJC15, DNM3, DOK3, DONSON, DSC3, DUSP1, DUSP6, EDC3, EEF1AKMT3, EFHD1, EIF2B5, EIF3A, EIF4E2, EIF4EBP1, EIF4G2, EIF5, ELF3, ELF4, ELL2, EML2, ENPP2, EPB41L4B, ESCO2, ESYT1, EVL, EXOC3L2, FAM199X, FANCC, FANCD2, FASTK, FBRSL1, FBXO31, FBXO33, FBXW11, FDFT1, FEN1, FERMT3, FETUB, FIG4, FKBP10, FKBP4, FMNL2, FMOD, FOXA2, FOXJ2, FPR1, FRYL, FSIP1, FURIN, GABBR2, GABRA5, GABRE, GALNT15, GAS1, GCSH, GJD2, GNA11, GOLGA7, GOLM1, GPC3, GPR135, GREB1, GRHL1, GRIK2, GSTO1, GTPBP2, GTSE1, GULP1, GYPC, HAUS4, HCCS, HDAC7, HDGF, HECTD2, HELZ, HERC4, HIRA, HM13, HMG20B, HMGCS2, HNRNPAB, HOXA11, HOXA9, HS3ST1, HSPA1B, HSPH1, HTR1B, IDH1, IDS, IFI44, IFIT2, IFNA10, IGFBP7, IL18, IL1R2, IL36RN, ING3, INHBA, INPP1, IPO11, IRF2BP2, ISOC1, ITCH, ITGB2, ITPR2, KAT6A, KCNJ4, KCNMA1, KCTD12, KIF11, KIFBP, KISS1, KLF11, KLHL23, KPNA6, KRT8, KYNU, LAS1L, LCN2, LDLRAD4, LEPROT, LGALS3, LGALS8, LHX8, LMAN1, LMX1A, LPP, LRP12, LRRC46, LRRC59, LTB4R, LTBR, MAB21L2, MACC1, MAGED2, MAL, MAN2A1, MAP2, MAP2K4, MAP3K13, MAP3K8, MAPK1, MARCKS, MARVELD1, MBD2, MBNL1, MBP, MCFD2, MCM8, MCOLN2, ME2, MECP2, MED4, METTL9, MGP, MIGA1, MITF, MLH1, MMP13, MRPL32, MRPL57, MRPS26, MRTFB, MT1A, MTCH2, MTF2, MTHFD1, MTRF1, MTX1, MUC4, MUS81, MYH10, MYLK, MYO10, NAAA, NAP1L2, NCOA1, NDE1, NDRG1, NEBL, NET1, NFIB, NPFF, NR2F6, NR5A2, NRIP1, NSL1, NSMCE1, NT5E, NTPCR, NUDT1, NUP210, NUP42, NUP98, OAS1, OAZ1, OBI1, OLA1, OPRM1, OR2A2, OR52N5, OR5D18, OR5M8, OR8U3, ORAI2, ORC3, P2RY13, PAM, PARL, PARP9, PAX8, PCLAF, PCP2, PDK4, PDPK1, PEAR1, PEX10, PGAP3, PHB1, PHKA1, PHLDA2, PI4K2A, PIK3CD, PIK3R3, PINK1, PKD2, PKP4, PLA2G7, PLAAT3, PLEKHG3, PLK2, PLN, PLPP2, PLS3, PLXDC1, PMEPA1, PML, PNOC, POLE2, POLE4, POMT1, POU2F1, POU2F2, PPIC, PPP1R16B, PPP5C, PRAME, PRKAA2, PRKACA, PRPF38B, PRR16, PRRT1, PSMB1, PSMD12, PTGES3, PTPN21, PTX3, PURB, PYGO2, QSOX1, RAB8B, RAB9A, RABL3, RANBP2, RARB, RASAL3, RASSF2, RBM14, RBM22, RBM33, RBPMS2, RCBTB2, RDH11, RDX, RGCC, RGP1, RGS13, RGS6, RHEB, RHNO1, RILP, RIMOC1, RIMS2, RND3, RPL12, RPL36AL, RPS15A, RPS25, RPS4X, RPS4Y1, RRM2, RUFY3, RUVBL1, S100A12, S1PR1, SAA4, SAE1, SALL4, SAP30, SAP30BP, SCGB2A1, SCML2, SEC22C, SEH1L, SERPINA7, SERPINB1, SERPINB10, SERPINB3, SERPINB5, SERPINE2, SETDB2, SGK1, SH3BGRL2, SH3KBP1, SH3YL1, SIK3, SIRT3, SKIL, SLAMF8, SLC16A10, SLC17A4, SLC18A2, SLC23A2, SLC27A3, SLC30A1, SLC30A7, SLC35B4, SLC3A2, SLC43A3, SLC51A, SLC5A12, SLC5A6, SLC6A6, SMAD7, SMARCA1, SMARCD2, SMARCE1, SMPDL3A, SMS, SMTN, SORCS1, SPHK1, SPPL2A, SPRY2, SPTB, SPTBN1, SPTLC2, SREBF1, SSR3, SSTR1, ST13, STRADB, STRBP, STRN3, SYNM, SYPL1, SYT1, TAOK1, TARDBP, TBX3, TCF7, TCIRG1, TFAP2B, TFRC, TGFB2, TGFBI, THBD, THBS1, TIE1, TIMM44, TIMP2, TKT, TLCD3A, TLL2, TMC6, TMEM97, TMPO, TNFAIP3, TNFAIP6, TP53INP1, TPO, TPP1, TRAF5, TRMT5, TRUB2, TSPAN7, TTC23, TTLL1, TUBB4B, TUBB6, TXNRD2, U2AF2, UBB, UBE2D3, UBE2E1, UBE2H, UBE2K, UBE2L6, UBE2V2, UBTF, URB1, USP14, VAMP2, VCAN, VCX2, VDAC3, VGF, WARS1, WDR77, WEE1, WNK1, WNT5A, XBP1, XRCC3, YJU2, YWHAQ, ZC3H12A, ZDHHC3, ZFP36L1, ZFR2, ZFYVE26, ZNF318, ZNF599, ZNF608, ZNF639, ZNF646, ZP3, ZWINT, ZYX

Column: ADVS-8-2101458-s006.xlsx-S_Table_8_1_TCGA-Unnamed_210
Caption: Supporting Table 8.1  Click here for additional data file
Genes (546): ABI3BP, ABRAXAS1, ACBD3, ACOT6, ACTR2, ACVRL1, ADA, ADAM8, ADAMTS1, ADCYAP1, ADGRD1, ADI1, ADISSP, ADK, ADSS1, AGGF1, AGPAT4, AGRN, AHCY, AHNAK, AIF1, AJUBA, AK1, AKAP12, AKAP13, ANAPC1, ANAPC15, ANKRD46, APBB2, APLP2, APMAP, APOOL, ARHGAP11A, ARHGAP21, ARHGAP29, ARL4C, ARSA, ARSJ, ASB16, ASCL1, ATP1A2, ATP2A3, ATP5MC1, ATP6V0A1, ATP6V0C, ATP8A1, AUTS2, BAIAP3, BATF3, BBS1, BCAT1, BCCIP, BCL10, BCL11B, BDKRB2, BOLA2, BORA, BRD2, BRD7, BRWD1, BST2, C14orf119, C2orf76, C8A, CACNA1H, CACNG1, CACNG2, CAMK4, CANX, CARD9, CAST, CCK, CCN2, CCNA1, CCNE2, CCNG1, CCR6, CCT3, CD14, CD151, CD2, CD3D, CD4, CD48, CD55, CD69, CD86, CDC50B, CDH2, CDH8, CDK19, CDKN1C, CELSR3, CENPI, CGNL1, CHD2, CHORDC1, CHST12, CKAP2L, CKS2, CLCN5, CLDN23, CLDN9, CNIH4, CNNM1, COA3, COBL, COL4A6, COPS2, COX7A1, CPSF4, CPSF7, CREBL2, CRIP1, CRYBA2, CSPG5, CTDSPL2, CTSC, CTSO, CYBA, CYLD, CYP11A1, CYP1A2, CYP2E1, DARS1, DAZAP2, DBR1, DCP2, DCTN1, DDIT3, DDIT4, DEPDC1, DGKE, DIPK1B, DIS3, DLG5, DMTN, DNAJC9, DPP4, DPP8, DPYSL5, DRC11, DST, DYNC1I1, EBF2, EFNB2, EIF2D, EIF4A3, EIF4EBP1, ELFN2, ELOVL5, EMC7, ENPP4, ENTPD1, EPS15, ERBB2, ERBB3, ERGIC2, ESCO2, ESM1, ETNK1, EXOSC6, EXT1, FAM120A, FAM181B, FAM86B2, FASN, FBXO22, FDFT1, FGF2, FHL1, FLCN, FLVCR2, FMNL1, FMO2, FNDC5, FOXA1, FOXD1, FSCN1, FUT2, FXYD2, GABRA6, GALNT10, GAMT, GATA3, GATAD1, GCNT3, GFRA2, GGH, GLB1L2, GPD1L, GPER1, GPM6B, GPRASP2, GSE1, GSN, GSTK1, GTF2E2, GTPBP2, GZMA, H2BC12L, H3C7, HAGH, HAMP, HBA1, HCCS, HCN3, HEXIM1, HLA-G, HMGA2, HS3ST3A1, HSD3B1, HSPA1A, HSPA1L, HTR7, IFNGR1, IGFBP4, IGL, IL23A, IL2RA, IL2RB, IL36A, IL36RN, IL4I1, INPP4B, INSM1, INTS12, IQGAP2, IRX3, ISG15, ITGB3, ITGB8, ITPR3, JMJD1C, KATNAL1, KCMF1, KCNC2, KCNV1, KCTD10, KHDRBS1, KIAA1143, KIF20B, KIT, KLF10, KLF2, KLF5, KLHL24, KLHL5, KMO, KMT5C, KNG1, KPNA2, KRT8, KRTAP4-4, KSR1, LAGE3, LAMC2, LAT2, LBH, LBR, LDAF1, LILRA2, LIMS1, LMO1, LNPK, LPIN2, LPXN, LRG1, LRP12, LUZP1, LYRM9, MAEA, MAFF, MAN1A1, MAP3K20, MAP4K1, MAP4K5, MAPKAPK2, MAPRE2, MBL2, MBOAT1, MCC, MCM4, MFN2, MINPP1, MME, MMP1, MMRN2, MNAT1, MORC4, MRGPRX3, MRPL12, MRPL13, MRPL2, MSR1, MT1X, MTARC1, MTDH, MTF2, MTHFD2, MTMR4, MTNAP1, MUC5AC, MYBL1, MYD88, MYLK, N4BP2L1, NAGS, NANOS1, NASP, NBL1, NBPF10, NCAPG2, NCKIPSD, NCR2, NDUFB11, NDUFS7, NEDD4L, NEIL3, NEK2, NFATC3, NFIX, NFKB1, NHEJ1, NID1, NID2, NIN, NIPSNAP2, NKX6-1, NOC3L, NOLC1, NOS1, NOTCH4, NSL1, NTN4, NUCB1, NUDCD1, NUDT6, NUP42, OAF, ODC1, OLFM1, OR2AT4, OR52N2, OR5AR1, OR5AS1, OR9Q2, OSR2, P2RX7, P2RY14, P2RY6, PAFAH2, PAIP1, PAM16, PAQR4, PARG, PASK, PCP4, PCSK6, PDE6A, PDHB, PDIA3, PGAP1, PGGHG, PGK2, PHLPP1, PIK3CG, PIK3R1, PIP4K2B, PKD1, PLA2G2D, PLA2G2E, PLAAT4, PLEKHS1, PLSCR1, PMAIP1, PMM2, PNPLA3, PNPLA7, POFUT4, POLD4, POMC, PON2, PPAT, PRC1, PRKAR2B, PRMT5, PRSS50, PRTN3, PSAT1, PSMA7, PSMD13, PTDSS2, PTX3, PUDP, QKI, QSER1, RAB1A, RAB22A, RAB27A, RAD23B, RAP2A, RARG, RBP4, RCN1, RELA, RGS5, RHOD, RIN3, RNASEH2A, RNF141, RNF185, RNF216, RNF41, RPN2, RPS26, RPS5, RRP15, RTN2, SCAMP1, SCD, SCG5, SCRN1, SDC3, SDR39U1, SELL, SEMA3B, SEMA3F, SERPINA9, SERPINF1, SERPINH1, SGCB, SH3GL3, SHC2, SHISA6, SHROOM3, SLC11A2, SLC15A2, SLC1A2, SLC22A4, SLC25A21, SLC2A1, SLC30A2, SLC35H1, SLC5A1, SLC7A5, SLC9A6, SLCO1B3, SLCO4A1, SMAD4, SMAD6, SMAD7, SMCO4, SMIM7, SMIM8, SMN1, SMPD3, SNRPA, SNRPA1, SNX5, SORL1, SORT1, SOX5, SPAG17, SPAG5, SPG21, SPIC, SPMIP6, SPRY2, SPTBN1, SPTLC3, SRFBP1, SRGN, SRP19, SRPX, SRRT, SRSF2, SSPN, STAM2, STEAP2, STK3, SULF2, SYCP1, SYNCRIP, SYT11, TACC3, TAF4, TBC1D16, TBC1D30, TFAP2A, TGS1, TH, TIMM13, TJP2, TLCD1, TLR1, TLR4, TM4SF5, TMED4, TNFAIP1, TNIP1, TNMD, TNPO1, TNS1, TP53, TPI1, TRIB1, TRIM26, TRIM38, TRIML2, TSC22D3, TSEN2, TSPAN17, TTC28, TUBA3D, TUBA4A, TUBB2B, TUBB3, TXNIP, TYMS, UBE2L3, UBL3, UGDH, UMPS, UPP2, UQCC1, USP7, UXS1, VAMP1, VAPA, VBP1, VPS72, VSIR, WARS1, WRAP73, XRCC1, YBX1, YKT6, YWHAQ, ZDHHC2, ZFP69B, ZMYM2, ZNF235, ZNF264, ZNF503, ZP4

Column: ADVS-8-2101458-s006.xlsx-S_Table_8_1_TCGA-Unnamed_211
Caption: Supporting Table 8.1  Click here for additional data file
Genes (540): AASDHPPT, ABHD17C, ACADSB, ACAN, ACBD5, ACTR2, ADAMTS10, ADCY1, ADGRG1, AIF1, AKAP10, AKT3, ANGPT1, ANKRD17, ANXA7, APH1B, AQR, ARF1, ARF3, ARFRP1, ARG2, ARHGAP23, ARHGAP6, ARHGEF6, ARL5A, ARL6IP6, ARSB, ASCC3, ATF7, ATP2A1, ATP2B4, ATP5MGL, BAIAP2L1, BARD1, BCL2L1, BCL2L11, BCL3, BCLAF1, BLM, BMAL2, BNC2, BRAF, BRD3, BRD8, BRF1, C2, C22orf39, C2CD2, C7, CACNA1G, CALD1, CAMK2N1, CAPG, CAPN15, CAPN2, CAPN9, CASK, CBFB, CBX1, CCKAR, CCL14, CCNDBP1, CD248, CD2AP, CD38, CD74, CD83, CD8B, CDC14A, CDC23, CDC37, CDC42, CDCA7, CDCA8, CDH1, CDH13, CDK5, CENPU, CER1, CERS6, CGB5, CHCHD4, CHD7, CHEK1, CHMP2B, CHRNA3, CHST7, CIITA, CLEC10A, CLIP1, CLPTM1, CMPK1, COL4A3, COL6A6, COPS5, COXFA4L3, CPAP, CPNE3, CPSF6, CRIP1, CRYAB, CSF3R, CSTB, CSTF2T, CXCL10, CXCL11, CXCL2, CYB5B, DCBLD2, DDR1, DDX18, DDX42, DEFB131A, DGKD, DHDDS, DIS3L, DMD, DNAJA1, DNAJC6, DNM2, DNMT1, DOCK11, DOLK, DPM3, DPT, DPY19L1, DUS3L, DUSP16, DUSP26, DUSP4, DUSP7, E2F4, EDN3, EGFR, ELANE, ELOA, ELOVL2, ENAH, ENTPD5, EPCAM, EPHX3, EREG, ETF1, ETS2, EXOSC9, FAHD1, FAM110C, FAM78A, FASTKD2, FBL, FBP1, FBXW11, FCMR, FNTA, FOSL2, FOXM1, FOXO1, FOXP2, FOXP4, FUCA1, GABARAPL1, GALC, GALNT10, GASK1B, GATA1, GBP1, GET1, GHDC, GIT2, GJA4, GK, GLB1L2, GLCCI1, GLRX, GM2A, GMNN, GNAO1, GNAQ, GNB1, GNB4, GPI, GPR143, GPRC5B, GRM3, GSTM2, GSTO1, GTF2B, GUCY1A1, GUCY2D, H1-5, H2AJ, H2AZ2, H2BC11, H2BC13, HADHB, HAVCR2, HAX1, HCLS1, HEG1, HELLS, HERPUD2, HEY1, HID1, HIKESHI, HIPK3, HK2, HLTF, HMGB3, HMGN4, HOXB13, HR, HS6ST1, HSD17B10, HSD17B12, HSD17B2, HSPA13, HSPA4, HSPA4L, HSPB2, HTR1E, IAH1, IDH1, IDH2, IFI44L, IFITM2, IFNA13, IGF1, IL37, INHBA, INKA2, IQGAP1, IRF8, ITGAE, ITGB5, ITIH3, ITPK1, ITPR1, IVNS1ABP, JADE2, JOSD1, JRK, JUN, KCNE5, KCNJ3, KCNQ1, KCTD7, KEAP1, KLHDC8B, KLHL24, KMT2A, KRT14, KRT16, KRT6C, LAMP2, LAP3, LAPTM4A, LARS1, LCAT, LHX2, LHX6, LIMCH1, LPGAT1, LRP4, LSM4, LXN, LYPD3, LZTS2, MACROH2A1, MANEAL, MAP1LC3B, MAP2K3, MAPK13, MARK2, MBD2, MCL1, MCM3, MCM4, MCM6, ME1, MED28, MEN1, MEOX1, MET, METTL13, MFRP, MMAA, MRPS34, MSR1, MTHFD1L, MUC3B, MUC6, MYB, MYO5A, NBEAL2, NCAPD3, NDRG3, NDUFB2, NEBL, NMI, NPLOC4, NPSR1, NR4A2, NSD2, NT5E, NTRK3, NUDT2, NUP35, NXN, OCA2, ODAD4, ONECUT1, OR52E6, OR8B12, OR8K5, OTP, P2RX2, P2RY2, PAIP2B, PAK1, PARVA, PAX8, PBX2, PCDHGA7, PCK2, PCMTD2, PCNX4, PDE5A, PDE8A, PDHB, PDLIM4, PER2, PERP, PEX26, PFKFB2, PGM1, PHB2, PHLDA3, PHLPP2, PIAS1, PITX2, PLAAT2, PLBD2, PLEKHM2, PLEKHO1, PLTP, PLXDC1, PLXNB2, PMF1, PNN, PNRC1, POLA1, POLB, POLD1, POLDIP3, POLI, POLR1B, POLR2A, POLR2H, POSTN, POU5F1, PPARA, PPBP, PPP3CB, PREB, PRKCE, PRKX, PRMT2IP, PRMT5, PRR3, PSMD11, PSME1, PTDSS1, PTGER4, PTPRCAP, PUM2, PYGO1, PYY, QSOX1, QTRT1, RAB3A, RAB3IL1, RAE1, RAI1, RALBP1, RBM39, RBPJL, RCL1, REV3L, RGS4, RGS9, RHOBTB1, RIPK4, RNASEL, RNF26, RNF38, RNF41, RPL11, RPL3, RPLP2, RPP38, RPS2, RPS23, RPS27, RPS6, RRP7A, RTN4, RUBCNL, S100A10, S100A4, SACK1H, SAMD13, SAMM50, SCAMP2, SCAP, SDAD1, SDC1, SEC24A, SEMA3C, SERPINB1, SERPINE2, SERPINF2, SFN, SGK1, SGO1, SIRT1, SIX1, SIX3, SKP2, SLC10A2, SLC14A1, SLC15A4, SLC1A1, SLC1A3, SLC22A3, SLC22A4, SLC24A3, SLC25A17, SLC26A8, SLC30A3, SLC38A5, SLC6A5, SLC7A11, SLPI, SMC5, SMG1, SNX7, SOCS2, SOCS4, SOX21, SPARC, SPECC1, SPRING1, SPTBN2, SQOR, SSX2IP, ST8SIA6, STAB1, STMN1, SYNCRIP, TACO1, TAF12, TAGLN, TAGLN3, TCEAL9, TCERG1, TCF20, TCN1, TERF1, TESC, TEX10, TGFB2, TIMM8B, TLE3, TLE4, TLK1, TMC3, TMED8, TMEM171, TMEM184C, TMF1, TNFAIP6, TNFRSF4, TNFSF9, TNMD, TOB1, TOP3A, TPI1, TPM4, TPR, TRAF3IP2, TRIM21, TRMT1, TSPAN7, TSPYL2, TTC38, TTK, TUBA4B, TWF1, TXNIP, TYMP, UBE2D2, UBE2N, UBE2Q2, UBE2R2, UBTD2, UCP1, UGT2B10, UPP1, UQCC4, USE1, USP1, UTP25, UXS1, VAMP2, VAMP5, VDAC1, VGLL1, VPS13C, WASL, WFDC2, XRCC2, YKT6, YWHAG, YWHAH, YY1AP1, ZBED8, ZBTB16, ZC2HC1C, ZER1, ZFP36, ZFP82, ZNF277, ZNF335, ZNF649, ZNF689, ZNF787, ZNF791, ZPLD1, ZSCAN16, ZYG11B
